Paper: PMC11119253
Source: Rummagene, which extracts columns of genes from supplementary tables. Genes are given as human symbols even where the study used another organism, and not in the table's order.

Column: cells-13-00793.nxml-Table_3-Symbol
Genes (22): NCAM1 ICAM1 ITLN1 AIF1 CFH SERPINE1 SELP VCAM1 PROX1 SEMA3G ACKR1 NOSTRIN PTGS1 EFEMP1 SELE SERPING1 PTGIS C1S C1R SELL PTGS2 PLAT

Column: cells-13-00793.nxml-Table_4-Symbol
Genes (51): CFD COX4I1 FMOD OGN VEGFA PRDX6 DCN GUCY1B1 CCN2 ADM TNFRSF11B OMD MIF HIF1A LUM ITGA5 MYL9 SORBS1 ASPN IGFBP2 VCL COL8A1 FN1 C3 COXFA4L2 ITGA1 IL1R1 UBC CNN1 PGF HMOX2 EGFR TXNRD1 EGLN1 MYLK PDGFRA SDC4 P4HB CXCL12 MYH11 CCL2 S100A4 KLF4 ACTA2 GUCY1A1 PRELP CXCL2 PSMB3 CXCL3 SOD2 TAGLN
